Paper: PMC8378178
Gene lists read by software from the paper's tables and supplementary files (Rummagene). Names were converted to human gene symbols, whatever the organism studied; row order is not kept.

Column: Table2.XLSX-net_network-Node2
Caption: Click here for additional data file
Genes (90): ADH1C, ADRA1A, ADRA1B, ADRA2A, ADRB1, ADRB2, AHR, AKR1B1, AKT1, AR, BAX, BCL2, CA2, CALML3, CASP3, CASP8, CASP9, CCL2, CCNB1, CCND1, CDK1, CDK2, CDK7, CDKN1A, CHEK1, CHRM1, CHRM2, CHRM3, CXCL8, CYCS, CYP19A1, CYP1A2, CYP2C9, DPEP1, DPP4, DRD1, EGLN1, EIF6, ESR1, ESR2, F7, FABP5, FASLG, FASN, FN1, FOS, FOSL1, FOSL2, GABRA1, GSK3B, HIF1A, IGF2, IL6ST, JUN, KCNH2, KDR, LTA4H, MAOA, MAOB, MAP2, MAPK14, MCL1, MMP1, MMP9, MPO, NCOA1, NOS2, NOX5, NR3C2, OPRM1, PGR, PKIA, PLAU, PON1, PPARD, PPARG, PRKCA, PRKCD, PRSS1, PTGER3, PTGS1, PTGS2, RELA, RXRA, SLC6A3, SLC6A4, TEP1, TNF, TP53, VEGFA

Column: Table1.XLSX-allTargets_symbol-Symbol
Caption: Click here for additional data file
Genes (104): ADH1C, ADRA1A, ADRA1B, ADRA2A, ADRB1, ADRB2, AHR, AHSA1, AKR1B1, AKT1, APOD, AR, BAX, BCL2, CA2, CACNA2D1, CALML3, CASP3, CASP8, CASP9, CCL2, CCNB1, CCND1, CDK1, CDK2, CDK7, CDKN1A, CHEK1, CHRM1, CHRM2, CHRM3, CHRM4, CHRNA2, COLQ, CTRB1, CXCL8, CYCS, CYP19A1, CYP1A2, CYP2C9, DPEP1, DPP4, DRD1, EGLN1, EIF6, ESR1, ESR2, F7, FABP5, FASLG, FASN, FN1, FOS, FOSL1, FOSL2, GABRA1, GSK3B, HIF1A, IGF2, IL6ST, JUN, KCNH2, KDR, LTA4H, MAOA, MAOB, MAP2, MAPK14, MCL1, MMP1, MMP9, MPO, NCOA1, NCOA2, NFATC1, NOS2, NOX5, NR3C2, OPRM1, PDE10A, PGR, PKIA, PLAU, PON1, PPARD, PPARG, PRKCA, PRKCD, PRSS1, PTGER3, PTGS1, PTGS2, PYGM, RELA, RXRA, SCN5A, SLC6A2, SLC6A3, SLC6A4, TDRD7, TEP1, TNF, TP53, VEGFA
